Paper: PMC11951321
Gene lists read by software from the paper's tables and supplementary files (Rummagene). Names were converted to human gene symbols, whatever the organism studied; row order is not kept.

Column: ZEPT_A_2468116_SM4998.docx-2-Unnamed_0
Genes (5): C3, C5, C2, C4A, C6
